Paper: PMC3984909
Gene lists read by software from the paper's tables and supplementary files (Rummagene). Names were converted to human gene symbols, whatever the organism studied; row order is not kept.

Column: v1.xml-Table_2-Gene
Genes (43): HACD4 OVOL1 NMT1 FURIN ATXN2 CABP1 MSRA RPH3A PLCE1 CLCN6 CHD6 BMP6 CSNK1G3 HAAO SYNPO2L HIVEP3 MECOM ELP1 CAPZA1 EVX1 TNXB PRDM6 FGD5 ATG7 DCAKD NPR3 CDC25A LRPPRC SLC12A3 NPPB ARL3 PHETA1 GRB14 FIGN PLEKHM1 CNNM2 PLCB1 CASZ1 CACNB2 CFAP74 CUX2 CARMIL1 PLCD3
